Paper: PMC3979044
Source: Rummagene, which extracts columns of genes from supplementary tables. Genes are given as human symbols even where the study used another organism, and not in the table's order.

Column: ar4434.nxml--Gene_symbol
Caption: A representative **2**  Mass spectrometry and DIGE quantification data of synovial membrane proteins-KCIP-1A5 ANXA5MYL9ACTBFGGPFN1CAPZA1MYL22 PRDX2FFDCOL6A2D FFDITGA2BCOL6A3PRDX6TPI1ALBCRTFGB
Genes (13): ACTB, PRDX6, CAPZA1, COL6A2, MYL9, COL6A3, ALB, ITGA2B, FGB, TPI1, PFN1, MYL2, FGG
